Source: Rummagene, which extracts columns of genes from supplementary tables. Genes are given as human symbols even where the study used another organism, and not in the table's order.

Genes (1973): AASDHPPT, ABCA1, ABCB1, ABCC4, ABCD2, ABCF2, ABCF2-H2BK1, ABHD3, ABHD5, ABHD6, ABRACL, ABRAXAS1, ABTB1, ACCSL, ACE, ACKR3, ACMSD, ACOT4, ACOX1, ACP3, ACSL1, ACSL6, ACSS2, ACTL10, ACTL6A, ACTN1, ACTR6, ADAM28, ADAM8, ADAMTSL4, ADCY4, ADGRE2, ADGRE3, ADGRE5, ADGRG3, ADM, ADRB2, ADTRP, AEBP1, AFF3, AGFG2, AGMAT, AGMO, AGTPBP1, AGTRAP, AHSA1, AIRIM, AK5, AKAP11, AKR1B1, ALDH1A1, ALDH1B1, ALDH5A1, ALG1L2, ALOX15B, ALOX5, ALOX5AP, ALPK1, ALPL, AMIGO1, AMPD2, ANAPC1, ANKEF1, ANKRD13D, ANKRD16, ANKS1B, ANO2, ANPEP, ANXA11, ANXA3, ANXA6, AOAH, AOC2, AOC3, AP1AR, AP5B1, APBB1, APEX1, API5, APMAP, APOBEC3A, APOBEC3B, APOBEC3D, APOBEC3G, APOBR, APRT, AQP3, AQP9, ARAP1, ARAP3, AREG, ARG1, ARHGAP26, ARHGAP27, ARHGAP9, ARHGEF11, ARHGEF40, ARHGEF5, ARID5A, ARL1, ARL13B, ARL14EP, ARMC1, ARMC12, ARMCX2, ARMH2, ARRB2, ARV1, AS3MT, ASDURF, ASF1A, ASF1B, ASPH, ASPRV1, ASTL, ATF1, ATG16L2, ATG2A, ATG4C, ATG9B, ATOSB, ATP23, ATP6V0B, ATP6V0D1, ATP6V0E2, ATP6V1B2, AURKB, AURKC, AXIN2, B3GNT5, B3GNT8, B4GALT5, B4GAT1, BACH2, BAG2, BAIAP2, BANP, BASP1, BBS10, BCAT1, BCL11A, BCL2A1, BCL3, BCL6, BCL7A, BCL9L, BCOR, BDH1, BEND5, BEST1, BEX5, BIRC3, BLNK, BLOC1S5, BMERB1, BMX, BOD1, BOLA1, BOLA3, BPHL, BPNT1, BST1, BTLA, BTN3A2, BTNL3, BYSL, C10orf105, C12orf57, C17orf100, C17orf107, C19orf38, C19orf73, C1QB, C1QBP, C1QC, C1QTNF12, C1R, C1RL, C1orf115, C21orf91, C2CD4D, C3orf62, C5AR1, C5AR2, C5orf63, C8orf58, C8orf88, C9orf72, CA1, CA11, CA2, CA4, CA6, CACNA1H, CACUL1, CADM2, CADM4, CALD1, CALHM2, CALHM6, CAMK2N1, CAMK4, CAMKK1, CAMKK2, CANT1, CAPNS2, CARD9, CARMIL3, CASD1, CASP5, CASP8AP2, CASS4, CATIP, CATSPERH, CBX4, CCDC102A, CCDC125, CCDC127, CCDC152, CCDC17, CCDC175, CCDC200, CCDC71L, CCDC9, CCL3L3, CCN3, CCNB1, CCNB1IP1, CCNF, CCNJL, CCNL1, CCR10, CCR5, CCR6, CCR7, CCT2, CCT3, CCT4, CCZ1, CCZ1B, CD14, CD177, CD180, CD19, CD2, CD200, CD200R1, CD22, CD24, CD248, CD27, CD28, CD300A, CD320, CD3D, CD3G, CD40, CD40LG, CD5, CD55, CD59, CD63, CD72, CD79A, CD79B, CD83, CD8B, CD93, CDA, CDADC1, CDC23, CDC34, CDCA7L, CDK3, CDK5R1, CDKN2D, CEACAM1, CEACAM3, CEACAM4, CEACAM6, CEBPB, CEBPD, CEL, CENPK, CENPL, CENPQ, CENPS, CENPV, CEP250, CEP295NL, CEP70, CEP72, CEP83, CES1, CETN3, CFAP119, CFAP157, CFAP20, CFAP298, CFAP298-TCP10L, CFAP45, CFAP92, CFAP97, CFLAR, CHAC2, CHCHD4, CHCHD6, CHI3L1, CHKA, CHMP7, CHPF2, CHST15, CHSY1, CIRSR, CISD1, CISH, CKAP4, CKS1B, CKS2, CLDN9, CLEC18A, CLEC18B, CLEC4D, CLEC4E, CLEC7A, CLEC9A, CLMN, CLNS1A, CLTCL1, CLVS1, CMTM2, CMTR2, CNFN, CNIH1, CNIH2, CNN2, CNN3, CNNM2, CNR2, CNTNAP3, CNTNAP3C, COA6, COA7, COBLL1, COG2, COG6, COL17A1, COL18A1, COL6A1, COL7A1, COL9A2, COL9A3, COP1, CORO2B, CPD, CPEB2, CPEB4, CPLX1, CPT1B, CR1, CR2, CRABP2, CRACD, CREB5, CREBBP, CRIP2, CRISPLD2, CRTAM, CSF2RB, CSF3R, CSNK1A1L, CSNK1D, CSRNP1, CSTF2, CTLA4, CTRC, CTRL, CTSG, CTSK, CTSO, CWC25, CX3CR1, CXCL1, CXCL10, CXCL16, CXCL3, CXCL5, CXCL6, CXCL8, CXCR1, CXCR2, CXCR3, CXCR4, CXCR5, CXCR6, CYB5A, CYB5B, CYP27A1, CYP2U1, CYRIA, CYSLTR1, CYSTM1, CYTH4, DAAM2, DAPK2, DBN1, DBNDD1, DBP, DBR1, DCHS1, DCK, DCLRE1B, DCP1B, DCTPP1, DDAH2, DDIT3, DDIT4, DDR1, DDX11, DDX18, DDX31, DDX60, DDX60L, DEDD2, DEF8, DEFA1B, DEFA4, DEMA1, DENND2D, DENND3, DENND5A, DET1, DFFA, DGAT2, DGLUCY, DHFR2, DHODH, DHRS12, DHRS13, DHX34, DIPK1A, DLAT, DLEC1, DLK2, DMAC1, DNAAF10, DNAAF11, DNAAF2, DNAH11, DNAH17, DNAI7, DNAJB13, DNAJC19, DNAJC24, DNAJC25-GNG10, DNAJC3, DNTTIP1, DOCK4, DOCK5, DOCK9, DOK3, DOK4, DOK6, DPEP2, DPEP3, DPH5, DPP4, DPY19L2, DPYS, DRAM1, DRC1, DRC2, DTD2, DTX1, DUS2, DUSP1, DYNLT4, DYRK2, DYSF, DYTN, E2F5, ECE1, ECHDC3, ECI2, ECRG4, EDAR, EDDM13, EEF1A1, EEF1B2, EEF1E1, EEF1G, EEIG1, EEPD1, EFCAB12, EFNA3, EGR3, EHBP1L1, EHD2, EI24, EID2, EID3, EIF2S1, EIF3C, ELAC1, ELANE, ELAPOR1, ELL, ELP3, ENC1, ENTPD1, ENTPD2, EPB42, EPHA1, EPHB1, EPM2A, ERFE, ERG28, ERGIC1, ERMN, ESF1, ESYT1, ETDC, ETS2, ETV2, ETV7, EXD2, EXOC6, EXOSC5, EXTL2, EXTL3, F12, F13A1, F2RL1, F5, F8A2, FAABTP, FABP4, FAHD2B, FAM110B, FAM111B, FAM114A1, FAM117B, FAM13A, FAM151B, FAM153A, FAM167A, FAM171A1, FAM174B, FAM209A, FAM209B, FAM216A, FAM220A, FAM240C, FAM241B, FAM3C, FAM3D, FAM43A, FAM53C, FANCE, FANCF, FANK1, FASLG, FAXDC2, FBL, FBLN5, FBLN7, FBXL13, FBXL16, FBXO33, FBXO5, FCAR, FCER1A, FCER2, FCGR1A, FCGR2A, FCGR3B, FCGRT, FCHO2, FCMR, FCRL1, FCRL2, FCRLA, FCRLB, FDX1, FES, FFAR2, FGD3, FGD4, FGR, FIGNL1, FKBP5, FKBP9, FLOT1, FLOT2, FLT3LG, FMNL1, FNDC3B, FNIP1, FNTB, FOSL2, FOXO3, FPR1, FRAT1, FRMD4B, FRY, FTH1, FURIN, FZD2, G0S2, GAA, GAB2, GABARAPL1, GABRD, GABRR2, GADD45B, GADD45G, GALNT14, GAPT, GAR1, GART, GAS7, GATA3, GATD3, GBP1, GBP3, GCA, GCM1, GCNT1, GCNT4, GCNT7, GCSAM, GDF9, GDPD3, GEMIN4, GEMIN5, GEMIN6, GGT5, GHRL, GIMAP1, GIMAP1-GIMAP5, GIMAP2, GIMAP4, GIMAP5, GIMAP6, GIMAP7, GIMAP8, GIN1, GINS3, GIT2, GJB5, GK, GLDC, GLMN, GLT1D1, GLUL, GLYATL2, GMFG, GNAL, GNAQ, GNB2, GNG10, GNMT, GNPNAT1, GOT1, GPA33, GPATCH11, GPC2, GPCPD1, GPER1, GPR15, GPR171, GPR18, GPR183, GPR27, GPR3, GPR37L1, GPR68, GPX3, GRAMD1A, GRAMD1C, GRAP, GRB10, GRIP2, GSPT2, GSTA1, GSTA4, GSTO2, GTF2H2, GTF2H3, GTF2IRD2, GTPBP8, GTSF1, GZF1, GZMK, GZMM, H1-0, H1-2, H1-6, H2AC11, H2AC13, H2AC16, H2AC17, H2AC19, H2AC20, H2AC8, H2BC13, H2BC17, H2BC18, H2BC21, H2BC4, H2BC5, H2BC6, H2BC7, H2BC9, H3-3B, H3C12, H3C4, H4C12, H4C14, H4C3, H4C5, H4C8, HACD3, HAL, HAPSTR1, HAUS4, HBE1, HBEGF, HBG1, HBG2, HBZ, HCAR2, HCAR3, HCK, HCLS1, HCN2, HEATR9, HECW2, HEMK2, HES1, HEY1, HGH1, HIBADH, HIF1A, HIP1, HIRIP3, HK3, HKDC1, HLA-DOA, HLA-DOB, HLA-DPA1, HLA-DQA1, HLA-DQA2, HLA-DQB1, HLA-DQB2, HLA-DRA, HLA-G, HLTF, HLX, HMG20A, HMGB2, HMGB3, HOMER2, HOOK1, HOXB2, HOXB4, HP, HPCAL4, HPF1, HPS5, HRH2, HSD17B8, HSD3B7, HSDL2, HSF4, HSPA1A, HSPA6, HSPA8, HSPBAP1, HSPE1, HSPH1, HYCC2, HYLS1, ICAM1, ID1, ID3, IDI1, IDO1, IER5L, IFI44L, IFIT1, IFIT1B, IFIT3, IFITM10, IFITM2, IFITM3, IFNG, IFNGR1, IFNGR2, IFNL1, IFRD1, IGF1R, IGF2R, IGFBP4, IGFBP6, IGIP, IL10RB, IL12RB2, IL13RA1, IL17RA, IL17RB, IL18RAP, IL1R1, IL1R2, IL1RAP, IL1RN, IL23A, IL24, IL27, IL32, IL4R, IL6R, IL7, IL7R, IMPA2, IMPDH1, INIP, INKA2, INPP4B, INSL3, INTS5, IQSEC1, IRAG1, IRAK3, IRS2, ISL2, ISOC2, ITGA9, ITGAX, ITM2C, ITPK1, ITPRIP, JDP2, JMJD4, JMJD6, JRKL, JUP, KATNBL1, KATNIP, KAZN, KBTBD6, KCND1, KCNG1, KCNH7, KCNJ15, KCNJ2, KCNK7, KCNRG, KCTD6, KDM6B, KDSR, KIAA0232, KIF13A, KIF16B, KIF1B, KIF20B, KIF24, KIF27, KLF16, KLF5, KLHL14, KLHL2, KLHL25, KLHL9, KLRB1, KLRC1, KLRG1, KMO, KNOP1, KREMEN1, KRT23, LACTB2, LAMP2, LARGE2, LASP1NB, LAT2, LAX1, LBH, LCAT, LCK, LCMT2, LCN10, LCNL1, LDHB, LEF1, LEO1, LETM2, LGALS9C, LHFPL6, LHPP, LILRA1, LILRA2, LILRA5, LILRA6, LILRB2, LILRB3, LIMK2, LIMS2, LIN7A, LINGO3, LIPN, LIPT1, LITAF, LMNB1, LMTK1, LOC102724428, LOC102724594, LOXHD1, LOXL1, LPAR6, LPCAT2, LRFN1, LRFN3, LRG1, LRP10, LRRC25, LRRC4, LRRC70, LRRN3, LRWD1, LSMEM1, LSP1, LTB4R, LTBR, LTF, LY6E, LY6G6C, LY9, LY96, LYN, LYPD2, LYPD4, LYVE1, MACROD2, MAD2L1, MADCAM1, MAEA, MAFF, MAGEH1, MAGI2, MAK, MAL, MAMDC4, MAML3, MAN1C1, MAN2A2, MANEAL, MANSC1, MAOB, MAP1LC3B2, MAP2K3, MAP2K4, MAP3K3, MAP3K8, MAP4K4, MAP7, MAPK14, MARCHF9, MARCKS, MARS2, MAST3, MAT2B, MATCAP1, MB21D2, MBD6, MBOAT2, MBOAT7, MCEMP1, MCF2L2, MCOLN1, MCTP2, MCUR1, MEGF9, METRNL, METTL13, METTL16, METTL18, METTL21A, METTL25, METTL2A, METTL2B, METTL5, MFAP4, MFGE8, MGAM, MGAT2, MGLL, MICAL1, MIDN, MIF, MIMS1, MIPEP, MIS12, MIS18A, MIX23, MKNK1, MKRN2, MMAB, MME, MMP1, MMP25, MMP28, MMP8, MMP9, MNDA, MOCS1, MOCS2, MOCS3, MORC4, MPPE1, MPZ, MPZL1, MRAP, MRM1, MRM2, MROH6, MRPL14, MRPL17, MRPL19, MRPL3, MRPL39, MRPL46, MRPL50, MRPL58, MRPS12, MRPS17, MRPS18B, MRPS18C, MRPS23, MRPS31, MRPS33, MS4A1, MS4A4E, MSANTD4, MSH2, MSL1, MSLN, MSRB1, MSRB2, MTARC1, MTFR2, MTHFS, MTLN, MTRFR, MTX1, MUSTN1, MVK, MVP, MXD1, MXD3, MYBPC3, MYBPH, MYC, MYH10, MYO1E, MYO1F, MYO9A, N4BP3, NAA15, NABP1, NADK, NAGS, NAMPT, NAPEPLD, NAPSA, NARF, NARS2, NAT1, NATD1, NBEAL2, NCAPH2, NCF1, NCF2, NCF4, NCKAP1, NDRG2, NDUFA8, NDUFAF1, NDUFAF4, NECAB2, NECTIN1, NECTIN2, NEFL, NEK3, NELL2, NEXN, NFAM1, NFE2, NFIL3, NFKBIA, NFKBID, NFKBIZ, NHERF4, NHLRC4, NHS, NIBAN1, NIBAN3, NINJ1, NKAIN2, NKX3-1, NLE1, NLGN3, NLRC4, NLRP1, NLRP12, NLRP2, NLRP3, NLRP6, NLRX1, NOB1, NOC3L, NOD2, NOG, NOL11, NOL3, NOP53, NOS3, NOTCH1, NOTCH2NLB, NOTCH2NLR, NPDC1, NPL, NPM3, NQO1, NQO2, NR3C2, NR4A2, NR4A3, NR6A1, NRBF2, NRDC, NSFL1C, NSG1, NSMCE2, NSUN7, NT5C2, NT5E, NTNG2, NUDCD1, NUDT7, NUDT8, NUFIP1, NUGGC, NUMB, NUP35, NUP42, NXF3, OAS1, OAS2, OAS3, OAZ2, OCIAD2, OGA, OGFOD1, OLAH, OLFM2, OMG, OPLAH, OPN3, OPRL1, OR2B6, OR4D1, ORC5, ORM1, OS9, OSBP2, OSBPL10, OSBPL2, OSCAR, OSER1, OSGIN1, OSM, OTX1, OXER1, OXNAD1, OXSM, OXT, P2RX1, P2RY10, P2RY13, PABPN1L, PACSIN2, PADI2, PADI4, PAGR1, PAICS, PAIP1, PAK1IP1, PALB2, PALS2, PANK2, PANX2, PAPLN, PAQR6, PAQR8, PARP1, PARS2, PATJ, PAX5, PCBP3, PCGF6, PCNX1, PCSK1N, PCYOX1, PDCD2L, PDCD7, PDE12, PDE1B, PDE4B, PDE4DIP, PDLIM7, PDP2, PEAK3, PECAM1, PELI1, PER1, PEX11A, PEX12, PEX13, PFKFB2, PFKFB3, PFKFB4, PFN2, PGAM2, PGBD2, PGD, PGGHG, PGS1, PHACTR1, PHC2, PHF14, PHF21A, PHF24, PHF6, PHOSPHO1, PHTF1, PI16, PI3, PICALM, PID1, PIGP, PIGY, PIK3C2B, PIK3R4, PIM3, PINK1, PINX1, PISD, PJA1, PKHD1L1, PLAAT2, PLAUR, PLB1, PLBD1, PLCB2, PLD4, PLEKHB1, PLEKHF1, PLEKHG1, PLEKHO2, PLIN3, PLIN4, PLIN5, PLK3, PLPPR2, PLXDC2, PLXNB3, PLXNC1, PMEPA1, PNMA6A, PNMT, PNOC, PNPLA1, PNPLA7, PNPT1, POGLUT3, POLR1E, POP1, POR, POU2AF1, PPA1, PPAT, PPCDC, PPIAL4H, PPIL1, PPM1K, PPP1R12B, PPP1R3B, PPP4R1, PRAG1, PRDX2, PRDX4, PREX1, PRIM1, PRKCD, PRMT2IP, PRMT6, PRMT9, PROK2, PRPS1, PRPS2, PRR13, PRR19, PRR33, PRRT1, PRSS36, PRSS50, PRSS57, PSAT1, PSD, PSMD14, PSPH, PSTPIP2, PTAFR, PTEN, PTGDR2, PTGDS, PTGES, PTGES3, PTGS2, PTPN12, PTPN6, PTPRCAP, PTPRE, PTPRK, PTRH1, PTTG2, PURA, PUS3, PVRIG, PXN, PYCR3, PYGL, PYGM, PYURF, QNG1, QPRT, QRSL1, QTGAL, R3HDM4, RAB15, RAB20, RAB24, RAB29, RAB31, RAB36, RAB3A, RAB3D, RAB40C, RAF1, RALB, RALGAPA2, RALGPS2, RAPGEF6, RARA, RASGRF2, RASGRP4, RASL11A, RASSF2, RBBP9, RBKS, RBL1, RBM11, RBM43, RBM47, RBP7, RBPJ, RCAN3, RCN2, RCN3, RCVRN, RDH5, REC8, RECK, RELT, REM2, RENBP, REPS2, RETN, RETREG1, RFK, RFX2, RFX5, RGL2, RGL3, RGL4, RGS1, RGS2, RHBDL1, RHOG, RHOH, RIDA, RILPL2, RIPOR3, RLIG1, RLN1, RNASEH2A, RNASET2, RNF112, RNF13, RNF130, RNF135, RNF141, RNF144B, RNF149, RNF166, RNF175, RNF19B, RNF227, RNF24, ROPN1L, RORC, RPF2, RPGRIP1, RPL10, RPL10A, RPL13, RPL13A, RPL15, RPL18A, RPL19, RPL23A, RPL27, RPL29, RPL30, RPL31, RPL34, RPL35A, RPL36A, RPL36A-HNRNPH2, RPL37, RPL37A, RPL38, RPL5, RPLP0, RPP38, RPS10, RPS10-NUDT3, RPS11, RPS12, RPS14, RPS15A, RPS16, RPS17, RPS18, RPS21, RPS23, RPS25, RPS27, RPS28, RPS29, RPS3, RPS3A, RPS5, RPS8, RPSA, RRAGD, RRP12, RRP15, RSAD2, RSL1D1, RSPH10B, RSPH10B2, RTKN2, RTL6, RTL8B, RTN3, RTN4R, RTP4, RTP5, RUBCNL, RUFY4, RUSC2, RWDD2B, RXFP4, RXRA, S100A1, S100A11, S100A12, S100A8, S100A9, S100B, S1PR1, SACS, SAMD8, SAP25, SARDH, SAT1, SBNO2, SCD, SCD5, SCGB1C1, SCYGR4, SDHAF4, SEC14L1, SECTM1, SELENOH, SELENOM, SEMA3B, SEMA4A, SERPINA1, SERPINB1, SERTAD3, SESN2, SFN, SFRP5, SGK1, SGPP1, SH2B2, SH2D1A, SH3GLB1, SHC2, SHISAL2A, SHKBP1, SHQ1, SHROOM1, SIGLEC7, SINHCAF, SIPA1L2, SIPA1L3, SIRAL2, SIRPA, SIRPB1, SIRPB2, SIRPD, SIRPG, SIRT4, SIT1, SLA, SLAIN1, SLAMF6, SLC11A1, SLC12A9, SLC13A3, SLC15A3, SLC15A4, SLC16A3, SLC16A5, SLC16A7, SLC19A1, SLC22A1, SLC22A15, SLC22A4, SLC25A12, SLC25A29, SLC25A37, SLC25A4, SLC25A51, SLC26A8, SLC2A14, SLC2A3, SLC30A4, SLC35F2, SLC37A3, SLC39A14, SLC39A8, SLC43A2, SLC45A4, SLC49A3, SLC4A10, SLC51A, SLC5A10, SLC5A9, SLC66A2, SLC67A1, SLC6A6, SLC7A5, SLC8A1, SLC9A8, SLCO3A1, SLFN5, SLPI, SMAP2, SMARCD3, SMDT1, SMG8, SMIM15, SMN2, SMPDL3B, SNRPD2, SNTA1, SNX25, SNX7, SOCS1, SOCS3, SOFU1, SORL1, SOX8, SP4, SPACA6, SPACDR, SPAG4, SPATA2L, SPATA45, SPATA7, SPDL1, SPI1, SPIB, SPIDR, SPINK8, SPNS3, SPRY1, SPTSSB, SRGN, SRPK1, SRR, SSH2, SSTR3, ST20-MTHFS, ST3GAL2, ST3GAL4, ST3GAL6, ST6GALNAC2, STAB1, STAMBPL1, STAP1, STAT5B, STBD1, STEAP4, STOML1, STON1, STRBP, STX10, STX3, STYXL1, SUCLA2, SUCLG2, SULF2, SULT1A1, SULT1A2, SULT1B1, SUSD2, SVIL, SWAP70, SYCP3, SYN1, SYNJ2BP-COX16, SYP, TACC3, TAF1A, TAFA1, TALDO1, TAMALIN, TAS2R40, TBC1D14, TBC1D31, TBC1D3L, TBC1D8, TBKBP1, TBL1X, TBXAS1, TCAF1, TCEA3, TCEAL1, TCEAL2, TCF7, TCL1A, TCL1B, TCTN3, TDP1, TDRD3, TECPR2, TEFM, TERB2, TESPA1, TET2, TEX54, TFAM, TFE3, TFEB, TGFA, TGM3, THAP2, THBD, THBS3, THEM6, THEMIS, THEMIS2, THNSL1, THNSL2, THOC3, THSD8, TIFA, TIGD2, TIGD5, TIMP2, TJP2, TJP3, TKT, TLE2, TLE3, TLN1, TLR2, TLR4, TLR5, TLR6, TMA16, TMCC1, TMCC3, TMEM102, TMEM106B, TMEM109, TMEM119, TMEM120A, TMEM121, TMEM121B, TMEM126B, TMEM132A, TMEM14A, TMEM156, TMEM170B, TMEM177, TMEM204, TMEM229B, TMEM238, TMEM245, TMEM25, TMEM253, TMEM263, TMEM35B, TMEM38B, TMEM45B, TMEM68, TMEM71, TMEM88, TMIE, TMIGD2, TMPO, TMSB15A, TMT1B, TMTC1, TNFAIP2, TNFAIP3, TNFAIP8, TNFRSF10C, TNFRSF12A, TNFRSF13B, TNFRSF17, TNFRSF1A, TNFRSF1B, TNFRSF6B, TNFRSF9, TNIP1, TNNI2, TOB2, TOM1, TOMM5, TOMM70, TOX2, TP53INP2, TP53RK, TPCN2, TPD52L2, TPST1, TRABD2A, TRAPPC6A, TRAT1, TREM1, TREML4, TRHDE, TRIB1, TRIM25, TRIM32, TRIM4, TRIM47, TRIM61, TRIM68, TRIM73, TRIP6, TRMT5, TRPM6, TRUB1, TSC22D3, TSEN34, TSLIG3B, TSPAN16, TSPOAP1, TSR1, TTC27, TTC7B, TTC9B, TTLL3, TTLL4, TUBA1A, TUBA4B, TUBB2A, TUBB4A, TUBD1, TUBE1, TUFT1, TUT7, TWIST2, TWNK, TXLNG, TYK2, TYROBP, TYW3, U2AF1, UBA2, UBALD2, UBASH3A, UBE2B, UBE2J1, UBE2R2, UBIAD1, UBTD1, UBTD2, UBXN2B, UGDH, UIMC1, ULK1, UMPS, UNC5A, UPF1, UPK3B, UPP1, USB1, USE1, USP15, USP18, USP32, UTP14A, UTP23, VAPA, VASP, VCPKMT, VDR, VEGFA, VENTX, VMP1, VNN1, VNN2, VPREB1, VPREB3, VPS8, VPS9D1, VSIG1, VSIR, WARS2, WASF3, WASHC5, WDCP, WDFY3, WDR3, WDR54, WDR86, WDR89, WFDC1, WFIKKN1, WLS, WNT10A, WNT16, WWC3, WWP2, XAF1, XCL2, XKR3, XKR8, XPO6, YAE1, YARS2, YEATS4, YIPF1, YPEL3, ZBTB33, ZBTB9, ZCCHC10, ZDHHC17, ZDHHC18, ZDHHC19, ZFAND2A, ZFP14, ZFP3, ZFP30, ZFP62, ZFP82, ZIK1, ZKSCAN4, ZMYND15, ZNF140, ZNF146, ZNF154, ZNF17, ZNF181, ZNF184, ZNF2, ZNF219, ZNF22, ZNF223, ZNF225, ZNF232, ZNF234, ZNF239, ZNF253, ZNF260, ZNF273, ZNF28, ZNF287, ZNF30, ZNF304, ZNF329, ZNF333, ZNF35, ZNF354B, ZNF354C, ZNF385D, ZNF394, ZNF404, ZNF416, ZNF419, ZNF420, ZNF430, ZNF439, ZNF467, ZNF480, ZNF502, ZNF516, ZNF525, ZNF526, ZNF527, ZNF540, ZNF547, ZNF550, ZNF563, ZNF582, ZNF583, ZNF584, ZNF585B, ZNF594, ZNF607, ZNF624, ZNF626, ZNF649, ZNF681, ZNF696, ZNF71, ZNF74, ZNF746, ZNF749, ZNF771, ZNF772, ZNF773, ZNF780B, ZNF785, ZNF786, ZNF790, ZNF792, ZNF813, ZNF816, ZNF823, ZNF837, ZNF84, ZNF845, ZNF860, ZNF879, ZNF891, ZNF91, ZNF92, ZNG1C, ZNG1F, ZSWIM3, ZSWIM6, ZW10
Column: 41598_2024_60945_MOESM1_ESM.xls-Table_S5-GeneID

Paper: PMC11068872 (part 3 of 4)
